Paper: PMC9404532 (part 1 of 7)
Gene lists read by software from the paper's tables and supplementary files (Rummagene). Names were converted to human gene symbols, whatever the organism studied; row order is not kept.

Column: NIHMS1788564-supplement-Supplementary_Tables_1-8.xlsx-Supp_Table_6-Genes
Caption: showing strong inhibition. Comparison of the drug-treatment group to the vehicle-control on Day 14 (**Supplementary Table 1**)  Supplementary Table 1. MAGeCK MLE and MAGeCKFLUTE computational pipeline output results. Results are listed for MLE calculations for EPZ-5676, VTP-50469 and a combined analysis of EPZ-5676 and VTP-50469. p-value determined using the MAGeCK MLE algorithm (see Methods for details).Supplementary Table 2. Global mass spectrometry (MS) proteomics analysis for IMiD neo-substrate profiles in the MOLM13, MV4;11 and OCI-AML2 cell lines, with and without VTP-50469 pre-treatment. p-value determined by moderated t-test as implemented by the Bioconductor Limma package (see Methods for details).Supplementary Table 3. Next-generation RNA-sequencing in MV;411 and MOLM13 cell lines following treatment of MV;411 and MOLM13 cell lines with lenalidomide 5 μM, CC220 1 μM, VTP-50469 50 nM, and the two combinations for 72 hr. Data is also listed for the MV4;11 cell line treated for 6 days with lenalidomide 5 μM. Data is also listed for the CBAM-68552 patient-derived xenograft model treated in vivo for 3 weeks with lenalidomide 50 mg/kg daily, VTP-50469 0.1% in rodent diet and the combination. Results from the DESEQ2 computational pipeline are listed. P-values for the RNA-seq analysis come were derived using the Bioconductor package DESeq2 (see Methods for details).Supplementary Table 4. ChIP-seq analysis peak-calling and factor co-occupancy for IKAROS, MENIN, MEIS1 and MLL1 in the MV4;11 and MOLM13 cell lines. The presence of a peak at the indicated genomic locus is indicated by a “Y”. Peaks falling within +/−1kb of a TSS are indicated in the “TSS” column. Peaks overlapping an enhancer, predicted using the ABC model, are indicated in the “enhancer” column.Supplementary Table 5. Oligonucleotide sequences utilized in the methodology are listed.Supplementary Table 6. Gene lists used in the presented data analysis are listed.Supplementary Table 7. Spectral Counting for proteins detected by LC-MS/MS for IKAROS, MEIS1 and HOXA10 BioID systems in MV;411 and MOLM13 cell lines.Supplementary Table 8. Label free quantitation for proteins detected by LC-MS/MS for IKAROS, MEIS1, HOXA10 and ZNF692 BioID systems in MV;411 and MOLM13 cell lines
Genes (260): AAK1 ADAM10 ANKIB1 ARHGAP25 ARHGEF6 ARID1B ARID2 ARID4B ATAD2B B4GALT6 BAZ1A BAZ2B BCAT1 BCL2 BCL7A BMP2K BMPR1A BRD2 BTG1 C9orf85 CACNB4 CAMK2D CD96 CDK13 CDK14 CDK17 CDK6 CDKN1B CDKN2A CENPV CEP95 CERS6 CHD2 CHD9 CHST11 CLEC9A CNOT6L COX20 CPEB2 CPNE8 CREBZF CRLF3 CTBP2 CYTIP DCUN1D1 DDHD1 DDX5 DNAAF2 DOCK8 DPYSL2 DUSP6 DYRK1A EBF1 ECPAS EEA1 EIF2A ELOVL6 EP300 EPM2AIP1 ERBIN ERG ESYT2 ETV6 EYA1 FAM53B FAM78A FBXL14 FCHO2 FLT3 FMNL2 FNDC3A FRYL FUT4 GABPB1 GALNT2 GDA GFI1 GGPS1 GNAQ GOLPH3 GREM1 H2BC9 H3C2 H3C3 H3C4 H3C6 H3C7 H3C8 HECTD1 HERPUD2 HIPK3 HIVEP2 HJURP HMGA2 HMX3 HNRNPF HNRNPK HOOK3 HOXA10 HOXA3 HOXA7 HOXA9 HPGD IGF1R IKZF2 ISL2 ITGA4 ITGB8 JADE1 JMJD1C KCMF1 KCNQ5 KDM6A KIF11 KIF18A KLF3 KLHL28 KLRK1 KRIT1 LAMP5 LARP1 LMO2 LPAR6 MACROH2A1 MARCHF7 MBNL1 MED13L MEF2C MEIS1 METTL15 METTL5 MGAT2 MGME1 MIDEAS MPPE1 MROH2A MRPL57 MSL2 MTDH MYB MZB1 NAA16 NCOR1 NIN NIPBL ORMDL1 OTUD4 PAN3 PBX3 PCDHGC5 PCMTD1 PDE3B PDE4DIP PDS5A PGK1 PHIP PHTF1 PIGL PITPNC1 PLEKHO1 PLXDC2 PMS1 POLR1F PPFIBP1 PPM1L PPP2R5C PPP3R1 PRKCE PROM1 PRSS12 PSMA1 PTBP3 PTGER4 PTGR3 PTPRR PURB RAP1GDS1 RAP2B RASSF3 RDX REEP3 REV1 RHOH RNF170 RNF220 RPL36AL RREB1 RSBN1L RUNX2 SATB1 SCAF4 SELENOT SENP6 SERP1 SESN1 SETD5 SFI1 SGK3 SIAH2 SIX1 SIX4 SKA3 SLC38A1 SLMAP SLTM SMAD1 SMC4 SMIM14 SNX13 SNX5 SNX9 SPEN SPN SPRY2 SSBP2 ST8SIA4 STAG2 STK39 STXBP5 SUPT3H SYK TAPT1 TASL TBC1D14 TCF12 TGFBR2 TMEM181 TMEM267 TNPO1 TNRC18 TOGARAM1 TOP2B TRHDE TRIB2 TRIM59 TRPM8 TSC22D2 TSHZ1 TWIST1 UBASH3B UBE2K UBE3A UGT1A1 VCPIP1 VPS54 WAC WNK1 WRNIP1 XYLT1 YBX3 ZBTB1 ZBTB10 ZBTB25 ZC3H12C ZCCHC2 ZEB2 ZFP36L2 ZHX2 ZMYND8 ZNF800

Column: NIHMS1788564-supplement-Supplementary_Tables_1-8.xlsx-Supp_Table_6-Genes_1
Genes (377): ACP3 ACTA2 ACYP2 ADA2 ADAM9 ADM AGO2 AGTPBP1 AIDA AKIRIN1 ALDH1A3 ALDH5A1 ALDOC ALKBH1 ALOX12 ANKRA2 ANKRD46 APOBEC3B ARHGAP11A ARHGAP26 ARHGEF3 ARL4C ARRB1 ASCC3 ATAD2 ATF5 ATXN1 BAX BCAT1 BFAR BHLHE40 BLTP3B BRCA2 BST1 CARD9 CBS CCNA1 CCNK CCR2 CD209 CD300A CD84 CD86 CDC45 CDC6 CDK2AP1 CDK8 CDT1 CEP55 CHI3L1 CHUK CIDEB CLK4 COCH COL6A3 COL9A3 COQ10B CPNE3 CRIP1 CRISPLD2 CRY1 CSNK1G3 CSPG4 CSRP3 CST7 CTSL CXCL8 CXCR2 CYFIP2 CYLD CYP1B1 CYP51A1 CYTIP DCTN4 DHCR7 DHX29 DICER1 DLX5 DUSP7 DYNLT3 E2F8 ECH1 EEF1AKMT3 EGR1 ELOVL6 ENTPD4 EPB41L2 EPS8 ERG28 ERLIN2 ERO1A EXOC1 EXOSC5 FADS1 FADS2 FANCG FANCI FANCL FAS FBXL5 FCER1G FCER2 FCGR2A FCGR2B FCGR2C FCGRT FDXR FGL2 FIRRM FKBP5 FNDC3A FNDC3B FOS FRAT1 FRY FUCA1 FYN FZD2 FZD6 GABRA4 GADD45A GADD45GIP1 GALC GALNT7 GAS7 GDF15 GINS1 GINS3 GINS4 GK3 GLIPR1 GMCL1 GNA13 GNS GPATCH2L GPM6B GPR137B GPR18 GPR183 GRB10 H1-10 H1-4 H2AC6 H2BC12 H2BC12L H2BC5 H2BC9 H3C2 HACD1 HDAC4 HELLS HHEX HILPDA HLA-DMA HLA-DRA HMGCR HMGCS1 HMGN5 HOXA5 HOXA9 HPSE HSPA6 ICAM3 IER5 IFFO1 IFI16 IFI30 IFT57 IFT74 IGFBP2 IL10RA IL13RA1 INAVA IPCEF1 ISG15 ITGA4 ITGB5 JAK2 KCTD15 KCTD20 KIAA0232 KIFBP KLF4 KLHL7 KMT5B LMAN1 LPAR6 LPCAT3 LSS LY96 LYSET MACROD1 MAP4K4 MARCHF2 MCM10 MCUB MEIS1 MEN1 METTL16 MEX3D MFAP4 MICB MNDA MPI MPO MS4A3 MS4A4A MS4A6A MSMO1 MSRB1 MT1G MVD MYO1B MYOF NAGK NCAPD2 NCF2 NDC1 NDFIP1 NELFCD NELFE NET1 NFATC3 NGRN NME4 NOD2 NOTCH2 NPR3 NPTX2 NPY NRGN NUP58 NUTF2 OAT ORC1 OSTM1 OTULINL PAQR3 PARP12 PARVB PDK1 PECAM1 PER2 PFAS PHLPP1 PHTF2 PIK3R3 PLAA PLAGL1 PLK2 PLK4 POLR1G PRIM2 PSIP1 PTER PTGER4 PTPRE RAB33A RABAC1 RB1 RBM38 RBM47 RCBTB1 RCBTB2 RFWD3 RGS1 RGS16 RHOBTB3 RNASEH2A RNF11 RNF130 RNF144A ROGDI RPS6KC1 S100A8 S100A9 SAMHD1 SAR1A SAR1B SAV1 SCAMP4 SCHIP1 SCPEP1 SERINC5 SERPINB8 SESN1 SGK3 SHMT1 SHTN1 SLC1A5 SLC22A4 SLC25A1 SLC26A2 SLC29A1 SLC29A2 SLC2A3 SLC2A5 SLC30A1 SLC35D2 SLC38A1 SLC39A6 SLC46A3 SLC67A1 SLC7A2 SLITRK5 SMAGP SNAPC3 SNX10 SORL1 SOX18 SP1 SPON2 SPP1 SPRY2 SQLE SRD5A1 SREBF1 SSR3 ST3GAL6 STAM STK39 STX12 SV2A TAF4B TAX1BP3 TBC1D30 TBL1XR1 TBXA2R TDRD7 TES TEX15 TEX264 TFEC TGM5 THBD THBS4 THEMIS2 TICAM1 TIGAR TIPIN TMCO6 TMEM106C TMEM45A TNFRSF10B TOB1 TOMM34 TP53I3 TPK1 TRIB3 TRIM22 TRMT2B TRPM4 TSC22D3 TSEN34 TSLIG3A TSPOAP1 TWF1 TYMP TYROBP UBE2E3 UBE2W UGGT2 USP15 VASH1 VCAN VEGFB WBP2 XK XPC ZCCHC2 ZFYVE16 ZIC1 ZMAT3 ZNF107 ZNF277 ZNF394 ZNF395

Column: NIHMS1788564-supplement-Supplementary_Tables_1-8.xlsx-Supp_Table_6-MYC_UP_V1_DN
Genes (160): ABHD3 ACAT2 ADGRF1 ADHFE1 AGER AGO4 AKR1C3 ANGPTL4 ARRDC3 ASAP3 ATL1 ATXN7L3 B9D2 BANF2 BCAR1 BCL9 BCO2 BMAL1 C1orf159 C1orf54 CA7 CCDC82 CCL20 CD1D CDCA8 CDKL5 CLCA4 CLIP2 CLMB CLSTN3 COP1 CPNE2 CXCL3 DEPP1 DSG1 DUSP18 EREG FBXO27 FGD2 FGD6 GALNTL6 GAMT GAS2L2 GBP3 GINS1 GJB5 GPRC5A GRHL1 GRID1 H2AC6 HEG1 HIP1 HOXB2 HOXC4 IL18 IL1R1 IL6 IRAK2 IRGC JOSD1 KATNAL1 KLF12 KMT2D KRT80 KRTAP2-1 LMTK3 LYPD3 MAP3K6 MCHR1 MEGF6 MGARP MICAL1 MIGA2 MISP MMP1 MMP3 MMP9 MN1 MTMR11 NBEAL1 NGFR NID2 NR6A1 NRP1 NTF4 NYNRIN OR2A7 OSBP2 PAK3 PBX3 PBX4 PC PCDHB4 PDK2 PDZD2 PJA2 PLAT PLEKHA2 PLEKHG2 PLK1 PLK5 PODN POGZ PPARD PPM1N PRRT2 PRSS33 PSMC3IP PTK2B PTPRE RAB4B RAP1A REC8 RHBDL2 RNASE4 RNF152 RNF19A S100A8 S100A9 SAMD9 SANBR SDR16C5 SERPINB1 SKIL SLC6A1 SLC6A14 SLITRK6 SMURF1 SPNS3 SPOCD1 SPRR1B SPTB SRGAP2B SRGAP2C STPG1 SYNE3 SYT1 TEP1 TGM2 TGM5 TLR2 TNFAIP2 TOP6BL TP53INP1 TRIM56 TRPM4 TTC7B TUBA1A UTS2R VAMP1 WDR47 WNT5B WNT9A ZBED2 ZFTA ZNF236 ZNF334 ZNF414 ZNF467 ZNF789

Column: NIHMS1788564-supplement-Supplementary_Tables_1-8.xlsx-Supp_Table_6-MYC_UP_V1_UP
Genes (172): ABCC4 ADGRE2 ADISSP AGPAT3 AHSA1 ALG3 AMPD2 ANO2 APOA4 C5orf46 CALML4 CAMKMT CAPS CCDC124 CCDC78 CD320 CDCA7L CFAP70 CGREF1 CHCHD10 CHKA COQ8A DCAF4 DCTPP1 DDX10 DENND2D DGAT2 DGKD DIS3L DLL3 DPP7 DPYSL5 DUSP2 ECE2 EEF1AKMT1 EEF1E1 ESF1 EXOSC5 EXOSC9 FAM216A FARSB FOS FUT5 GEMIN5 GLRX5 GLS2 GP2 GPD1L HLF HP HS3ST3A1 HS6ST2 HSPA6 HSPBAP1 HSPE1 ICAM5 IL17D IPO4 ISOC2 ITPR1 JPH1 KICS2 KLF16 KLRG2 LAS1L LELP1 LHX6 LRRC61 LYPD6 MBLAC2 METTL1 MICU1 MMP16 MMP25 MNT MON1A MPHOSPH10 MRTO4 MTERF3 MTFP1 NDUFAF4 NEFH NIP7 NLE1 NOC4L NOL6 NOP14 NR2C2AP OAF OR10H1 OR7C1 P2RX5 P3H4 PCOLCE2 PES1 PIGW PIM2 PLA2G4A PLD6 PMM2 POLR1E POLR1G PPRC1 PRAP1 PRELID3A PRMT3 PRR3 PRR7 PUS1 PUS3 PUS7 PUS7L QSOX2 QTGAL QTRT1 REPIN1 RPP40 RPTOR RPUSD4 RRP12 RRP15 RRP9 S100A10 SAC3D1 SCFD2 SHISA9 SIX3 SLC19A1 SLC25A15 SLC25A22 SLC25A26 SLC27A2 SLC29A4 SLC6A15 SMYD5 SORD SPATC1L SPPL2C TAF4B TAF5 TDRD10 TECTB TFB2M TGFBRAP1 TMEFF2 TMEM132B TMEM201 TMEM97 TOP1MT TRMT1 TRNAU1AP TSFM TSSC4 TTYH2 TWNK UBE3D UBIAD1 UNG USE1 UTP14A UTP15 VPS9D1 VWA3B WDR4 WDR43 WDR83 ZNF215 ZNF420 ZNF549 ZNF593 ZNF667 ZNRD2

Column: NIHMS1788564-supplement-Supplementary_Tables_1-8.xlsx-Supp_Table_6-Genes_2
Genes (82): ARL5B AURKB BRIX1 CACHD1 CALU CCNB1 CCNC CCT8 CDK1 CRABP1 CRIPTO CYP26A1 DDX21 DSG2 DTL EIF4A1 ELOVL6 EPRS1 FABP5 GAL GDF3 GJA1 GNL3 GSX1 HDAC2 HMGA1 HMGB2 HNRNPAB HSPA4 IDH1 IFITM1 IGF2BP2 IMPDH2 JADE1 KIF4A KPNA2 KRT8 LDHB LIN28A LRRN1 MAD2L2 MGST1 MTHFD1 MTHFD2 NANOG NASP NME2 NPM1 PITX2 PODXL POU5F1 PSIP1 PSMA2 PSMA3 PTTG1 RCC2 RPL24 RPL4 RPL6 RPL7 RPLP0 RPS24 RSL24D1 SACK1D SEMA6A SEPHS1 SERPINH1 SET SFRP2 SLC16A1 SMS SNRPF SRSF7 SSB TK1 TNNC2 TNNT1 TPX2 TUBB TUBB6 ZNF257 ZNF43

Column: NIHMS1788564-supplement-Supplementary_Tables_1-8.xlsx-Supp_Table_6-Genes_3
Genes (424): ABI1 ACIN1 ACTN1 ACVR1B ACVR2A ADAR ADD1 ADGRF5 ADIPOQ AGO1 AGO3 AGO4 AHSP ALAS1 ALAS2 ANKRD54 ANXA2 APCS APP ARID4A ARNT ASH2L ATP5IF1 ATP6AP1 B2M BATF BATF2 BATF3 BCL6 BGLAP BMP4 BPGM BRD1 C1QC CA2 CAMK4 CARTPT CASP3 CASP8 CASP9 CBFA2T3 CBFB CCL19 CCL3 CCN4 CCR1 CCR7 CD101 CD109 CD4 CD74 CD81 CDC42 CDC73 CDIN1 CDK5RAP3 CDK6 CDKN2B CEACAM1 CEBPA CEBPB CEBPE CEBPG CIB1 CLDN18 CLEC1B CLEC5A CNOT4 CREB1 CREBBP CSF1 CSF1R CSF2 CSF3 CSF3R CTNNB1 CTNNBIP1 CTR9 CUL4A DCSTAMP DHRS2 DHRS7B DLL1 DMTN DNASE2 DPY30 DYRK3 EFNA2 EIF2AK1 EIF6 EP300 EPAS1 EPB42 EPHA2 EPO ERCC2 ESRRA ETS1 ETV2 EVI2B F2RL1 FADD FAM20C FARP2 FASN FAXDC2 FBN1 FBXW7 FCER1G FES FLI1 FLVCR1 FOS FOXO3 FOXP1 FSHB FSTL3 G6PD GAB2 GAB3 GABPA GATA1 GATA2 GATA3 GLO1 GNAS GP1BA GPC3 GPR137 GPR137B GPR171 GPR183 GPR55 GPR68 H3-3A H3-3B H3C1 H3C10 H3C11 H3C12 H3C13 H3C14 H3C15 H3C2 H3C3 H3C4 H3C6 H3C7 H3C8 H4C1 H4C11 H4C12 H4C13 H4C14 H4C15 H4C2 H4C3 H4C4 H4C5 H4C6 H4C8 H4C9 HAX1 HBZ HCLS1 HDAC1 HIF1A HIPK2 HLA-DRB1 HMGB2 HMGB3 HOXA5 HOXA7 HOXA9 HOXB7 HOXB8 HSPA1A HSPA1B HSPA9 ID2 IFI16 IFNG IKZF1 IL11 IL12B IL15 IL17A IL20 IL23A IL23R IL25 IL31RA IL34 IL4 IL5 INHA INHBA INPP5D IREB2 IRF4 IRF7 IRF8 ISG15 ITGA2B ITPKB JAG1 JAGN1 JAK2 JAK3 JMJD6 JUN JUNB KAT2B KAT6A KAT7 KAT8 KIT KITLG KLF1 KLF10 KLF13 KLF2 KMT2A KMT2B KMT2C KMT2D KMT2E L3MBTL1 L3MBTL3 LBR LDB1 LEF1 LEO1 LGALS3 LIF LILRB1 LILRB3 LILRB4 LOX LRRC17 LRRK1 LTBR LTF LYAR LYN MAEA MAFB MAPK14 MB MED1 MEF2C MEIS1 MEIS2 MFHAS1 MIMS2 MITF MMP9 MOV10 MPIG6B MPL MT1G MTOR MTURN MYC MYH9 MYL9 NBEAL2 NCAPG2 NCKAP1L NCOA6 NDFIP1 NF1 NFE2 NFE2L1 NFKBIA NKAP NKX2-3 NME1 NME2 NOTCH2 NR4A3 NRROS OCSTAMP OSCAR OSTM1 P4HTM PABPC4 PAF1 PAFAH1B1 PARP1 PDE1B PF4 PIAS3 PIK3CD PIK3R1 PIP4K2A PIR PITHD1 PKNOX1 PML POU4F1 POU4F2 PPARG PPARGC1B PRDX3 PRKCA PRKCB PRKCQ PRKDC PRKX PRMT1 PRMT6 PRTN3 PRXL2A PSEN1 PTBP3 PTK2B PTPN11 PTPN2 PTPN6 PURB RAB7B RARA RARG RASGRP4 RASSF2 RB1 RBBP5 RBFOX2 RBM15 RBPJ RELB RHAG RHEX RIPK1 RNF41 ROR2 RPS14 RPS19 RUNX1 SBNO2 SCIN SENP1 SETD1A SFRP1 SFXN1 SH2B3 SH3PXD2A SIGLEC15 SIN3A SIRT1 SKIC8 SLC11A2 SLC25A38 SLC4A1 SLC9B2 SMAD5 SMAP1 SNRK SNX10 SOX6 SP3 SPI1 SRC SRF SRP54 STAT1 STAT3 STAT5B TAL1 TCIRG1 TCTA TESC TET2 TF TFE3 TFRC TGFB1 TGFBR2 TGFBR3 THBS1 THOC5 THPO THRA TIRAP TLR2 TLR3 TLR4 TMEM14C TMEM178A TMEM64 TMOD3 TNF TNFRSF11A TNFSF11 TNRC6A TNRC6B TNRC6C TOB2 TRAF6 TREM2 TRIB1 TRIM10 TRIM58 TSPAN2 TYROBP UBA5 UBASH3B UBD UFL1 VEGFA VPS33A WASF2 WDR1 WDR5 ZBTB16 ZBTB46 ZBTB7A ZFP36 ZFP36L1 ZFPM1 ZNF16 ZNF385A ZNF675

Column: NIHMS1788564-supplement-Supplementary_Tables_1-8.xlsx-Supp_Table_7-1-Gene
Genes (1264): ABCC3 ABCD3 ACACA ACACB ACAT1 ACIN1 ACSL4 ACTA1 ACTB ACTR5 ADAR ADNP ADNP2 AFF1 AFF4 AGPS AHCTF1 AHDC1 AHNAK AK2 AKAP1 AKAP8 ALDH18A1 ALKBH5 ALYREF ANAPC4 ANKRD11 ANKRD12 ANLN ANP32E API5 AQR ARGLU1 ARHGAP11A ARID1A ARID1B ARID2 ARID3A ARID3B ARID4A ARID4B ARID5A ARL6IP4 ARNT ASF1A ASF1B ASXL2 ATAD2 ATAD2B ATAD5 ATF1 ATF7 ATF7IP ATM ATN1 ATP13A1 ATP1A1 ATP2A2 ATP5F1A ATP5F1B ATP5MK ATP5PB ATP5PD ATP5PO ATRIP ATRX ATXN7 ATXN7L1 BAG1 BAHCC1 BARD1 BAZ1A BAZ1B BAZ2A BAZ2B BBX BCCIP BCL11A BCL7C BCLAF1 BCORL1 BEND3 BLM BMS1 BOD1L1 BOP1 BPTF BRCA1 BRCA2 BRD1 BRD10 BRD2 BRD3 BRD4 BRD7 BRD8 BRD9 BRIP1 BRIX1 BTAF1 BUB3 BUD13 BUD31 C19orf47 C1orf35 CABIN1 CACTIN CANX CASD1 CASP8AP2 CASZ1 CBFA2T3 CBFB CBLL1 CBX4 CBX5 CBX8 CCAR1 CCDC174 CCDC77 CCNK CCNT1 CCNT2 CCT5 CCT6A CCT8 CD248 CD2BP2 CD96 CDC23 CDC5L CDC73 CDCA2 CDK11B CDK12 CDK13 CDK2AP1 CDK7 CDK8 CDK9 CDKN2AIP CDYL CEBPA CEBPB CEBPG CEBPZ CENPF CENPT CENPV CEP104 CEP170 CEP43 CEPT1 CFL1 CGNL1 CHAF1A CHAF1B CHAMP1 CHD1 CHD2 CHD3 CHD4 CHD5 CHD6 CHD7 CHD8 CHD9 CHERP CHRAC1 CIC CIMIP2C CIZ1 CLK3 CLTC COIL COPA COPB1 COPG2 CORO1B COXFA4 CPSF2 CPSF3 CPSF6 CPSF7 CREB1 CREBBP CRKL CRNKL1 CSTF2 CSTF2T CSTF3 CTBP1 CTBP2 CTCF CTR9 CUL4B CUX1 CWC15 CWC22 CWC25 CWC27 CWF19L1 CWF19L2 DAXX DAZAP1 DCAF13 DCD DCLRE1A DDX1 DDX10 DDX17 DDX18 DDX20 DDX21 DDX23 DDX24 DDX27 DDX31 DDX39A DDX39B DDX3X DDX3Y DDX41 DDX42 DDX46 DDX49 DDX5 DDX50 DDX52 DDX54 DDX56 DEAF1 DEK DENND3 DGCR8 DHX15 DHX16 DHX37 DHX38 DHX40 DHX8 DHX9 DIAPH3 DIDO1 DIS3 DKC1 DMAP1 DNAH10 DNAJA1 DNAJB1 DNAJC13 DNAJC17 DNAJC8 DNAJC9 DNMT1 DNTTIP2 DOCK2 DOCK8 DOT1L DPF2 DPY30 DROSHA DSN1 DVL1 DVL2 DVL3 DYNLL1 E2F6 EDC4 EEF1A1 EEF1D EEF2 EHMT1 EHMT2 EIF3A EIF4A1 EIF4A3 EIF4B EIF4G1 EIF4H ELAVL1 ELF1 ELF2 ELP4 EME1 EMG1 ENO1 EP300 EP400 EPB41L3 EPC1 EPC2 EPS15L1 ERCC3 ERCC4 ERCC5 ERCC6 ERCC6L2 ERH ESCO2 ESF1 ESRRA ESYT1 ESYT2 ETV6 EWSR1 EXOSC10 EXOSC9 EYA3 FAM32A FAM50A FAM76B FANCI FARSB FASN FASTKD2 FBL FBRS FDX2 FEN1 FIP1L1 FLI1 FLNA FLNC FNBP4 FOSL2 FOXJ3 FOXK1 FOXK2 FOXP1 FRG1 FTSJ3 FUBP1 FUBP3 FUS FXR1 GABPA GAK GAPDH GATAD2A GATAD2B GEMIN5 GFI1 GIGYF2 GLYR1 GMEB2 GMPS GNL2 GNL3 GPATCH1 GPATCH4 GPATCH8 GPKOW GPS2 GSE1 GTF2A1 GTF2B GTF2E1 GTF2E2 GTF2F1 GTF2F2 GTF2H1 GTF2I GTF2IRD1 GTF3C1 GTF3C2 GTF3C3 GTF3C4 GTF3C5 GTPBP4 GTSE1 GYS1 H1-2 H1-4 H1-5 H2AC20 H2AZ2 H2BC18 H2BC21 HAT1 HCFC1 HCFC2 HCLS1 HDAC1 HDAC2 HDAC5 HDAC9 HDLBP HEATR1 HELLS HEXIM1 HHIP HIC1 HIRA HIRIP3 HIVEP1 HLTF HMG20A HMG20B HMGA1 HMGB1 HMGB2 HMGXB4 HMX3 HNRNPA0 HNRNPA1 HNRNPA2B1 HNRNPA3 HNRNPAB HNRNPC HNRNPD HNRNPF HNRNPH1 HNRNPH2 HNRNPK HNRNPL HNRNPM HNRNPR HNRNPU HNRNPUL1 HOMEZ HOXA10 HOXA13 HP1BP3 HSP90AB1 HSP90B1 HSPA8 HSPA9 HSPD1 HSPH1 HTATSF1 HUWE1 IARS2 IBA57 IDH2 IFI16 IGF2BP3 IK IKZF1 IKZF4 IKZF5 ILF3 ILKAP INCENP ING3 INO80 INO80D INTS1 INTS10 INTS12 INTS15 INTS3 INTS4 INTS9 IPO7 IPO8 IRF2BP1 IRF2BP2 IRF2BPL ITGAL ITGB2 IWS1 JMJD1C JUNB JUND JUP KANSL1 KANSL3 KAT7 KAT8 KDM1A KDM1B KDM2A KDM2B KDM3A KDM3B KDM4B KDM5A KDM6A KDM6B KEAP1 KHDRBS1 KHSRP KIAA1143 KIAA1958 KIF18A KIF18B KIF20B KIF22 KIF23 KIF2C KIF4A KIFC1 KRI1 KRT1 KRT10 KRT14 KRT2 KRT5 KRT9 L3MBTL3 LARP1 LARP7 LAS1L LBR LCOR LCORL LCP1 LEMD3 LENG8 LEO1 LGALS1 LIG3 LIN54 LIN9 LMNA LMNB1 LONP1 LRATD1 LRIF1 LRPPRC LUC7L2 LUC7L3 LYPLA2 MACF1 MACROH2A1 MAD1L1 MAD2L2 MAFG MAK16 MAML1 MAP3K14 MAP4 MAP7D3 MATR3 MAX MBD1 MBD2 MBD3 MBD4 MBIP MBNL1 MBTD1 MCCC1 MCCC2 MCM10 MCM2 MCM3 MCM3AP MCM4 MCM5 MCM6 MCM7 MCRS1 MDC1 MDN1 MECP2 MED1 MED12 MED13L MED14 MED15 MED23 MED24 MED26 MED27 MED8 MEF2A MEF2C MEF2D MEPCE METTL3 MFAP1 MGA MIA3 MIDEAS MIS18BP1 MKI67 MLH1 MLLT1 MLLT10 MLLT6 MMS22L MNAT1 MNT MOB3A MORC2 MORC3 MPG MPHOSPH8 MPND MRTFB MSANTD2 MSH2 MSH3 MSH6 MSL1 MSL2 MTA1 MTA2 MTCH2 MTREX MUC19 MYB MYBBP1A MYBL2 MYH9 MYO1G MYSM1 NAB1 NABP2 NACC1 NASP NAT10 NBN NBPF10 NCAPD3 NCAPH NCBP1 NCBP2 NCOA1 NCOA2 NCOA3 NCOA5 NCOA6 NCOR1 NCOR2 NELL2 NFATC1 NFIC NFIL3 NFIX NFRKB NGDN NIPBL NKRF NOC3L NOL10 NOL11 NOL6 NOL8 NOLC1 NONO NOP14 NOP2 NOP56 NOP58 NPAT NPM1 NPM3 NR2C1 NR2C2 NRIP1 NSD1 NSRP1 NUCKS1 NUCLEOLIN NUDT16L1 NUDT21 NUMA1 NUP107 NUP133 NUP153 NUP155 NUP160 NUP205 NUP214 NUP50 NUP62 NUP88 NUP93 NUP98 NVL NXF1 OGT ONECUT2 ORC1 ORC2 ORC3 OXNAD1 PABPN1 PAF1 PALB2 PAPOLA PAPOLG PARN PARP1 PATZ1 PAXIP1 PBRM1 PBX2 PBX3 PBXIP1 PC PCBP1 PCBP2 PCCA PCCB PCF11 PCIF1 PCM1 PCMT1 PCNP PDCD11 PDCD4 PDLIM1 PDS5A PDS5B PELP1 PES1 PFAS PHAX PHB1 PHC2 PHC3 PHF10 PHF12 PHF14 PHF2 PHF20L1 PHF21A PHF23 PHF3 PHF6 PHF8 PHIP PHRF1 PIAS1 PIAS2 PIAS4 PINX1 PKM PLEC PLRG1 PML PMS1 PNISR PNKP PNN POGK POGZ POLA1 POLA2 POLD1 POLD3 POLDIP3 POLE POLH POLK POLR1E POLR2A POLRMT POM121C POP1 POU2F1 PPA2 PPHLN1 PPIL2 PPIL4 PPP1CA PPP1R10 PPP1R8 PPP2R2A PPWD1 PQBP1 PRCC PRDM15 PRDM2 PRDX3 PRIM2 PRKDC PRP4K PRPF18 PRPF19 PRPF3 PRPF31 PRPF4 PRPF40A PRPF6 PRPF8 PRR12 PRRC2A PRRC2C PRSS1 PRSS3 PSIP1 PSMB3 PSMD8 PSME3 PSME3IP1 PSPC1 PTBP1 PTPN22 PUF60 PUS1 QSER1 RAC2 RAD21 RAD50 RAD51AP1 RAD54L2 RAI1 RALY RAN RANBP2 RANBP3 RANBP9 RANGAP1 RAVER1 RB1 RBBP4 RBBP6 RBBP7 RBM10 RBM12 RBM15 RBM15B RBM17 RBM19 RBM22 RBM25 RBM26 RBM27 RBM28 RBM33 RBM39 RBM4 RBM41 RBM5 RBM6 RBM7 RBMX RCC1 RCC2 RCOR1 RCOR2 RCOR3 RECQL5 RESF1 REV1 REV3L REXO1 RFC1 RFC4 RFX1 RFX5 RFXAP RIF1 RING1 RLF RMI1 RNASEH2A RNF169 RNF2 RNF20 RNF213 RNF40 RNGTT RNPS1 RPA1 RPL10 RPL11 RPL13 RPL14 RPL15 RPL17 RPL18A RPL21 RPL22 RPL23 RPL24 RPL27A RPL29 RPL3 RPL34 RPL38 RPL4 RPL6 RPL7A RPL8 RPL9 RPN1 RPN2 RPRD2 RPS11 RPS12 RPS14 RPS15A RPS16 RPS2 RPS20 RPS23 RPS27L RPS28 RPS3 RPS3A RPS4X RPS6 RPS8 RPS9 RREB1 RRP15 RRP1B RSBN1 RSBN1L RSF1 RSL1D1 RSRC1 RSRC2 RTF1 RTN4 RUNX1 RUNX2 RUVBL1 RUVBL2 SAFB SAFB2 SAMD1 SAMHD1 SAP130 SAP30BP SARNP SART1 SART3 SATB1 SATB2 SBNO1 SCAF1 SCAF11 SCAF4 SCAF8 SCML2 SDAD1 SDHA SDHB SEC61B SENP6 SENP7 SERBP1 SET SETD1A SETD1B SETD2 SETDB2 SETX SF1 SF3A1 SF3A3 SF3B1 SF3B2 SF3B3 SF3B4 SFMBT2 SFPQ SFSWAP SIN3A SIN3B SKI SKIL SLC25A3 SLC25A5 SLC25A6 SLC4A1AP SLC75A1 SLTM SLU7 SLX4 SLX4IP SLX9 SMARCA2 SMARCA4 SMARCA5 SMARCAD1 SMARCAL1 SMARCB1 SMARCC1 SMARCC2 SMARCD2 SMARCE1 SMC1A SMC2 SMC3 SMC4 SMCHD1 SMNDC1 SNRNP200 SNRNP40 SNRNP70 SNRPA1 SNRPC SNRPD3 SNRPE SNW1 SON SP1 SP100 SP2 SPCS2 SPDL1 SPEN SPI1 SPTY2D1 SRBD1 SRCAP SREK1 SRFBP1 SRP14 SRP68 SRRM1 SRRM2 SRRT SRSF11 SRSF3 SRSF5 SRSF6 SRSF7 SRSF9 SSB SSR4 SSRP1 STAG1 STAG2 STAT3 STAU2 STEEP1 STK38 STT3A STT3B SUB1 SUCLG1 SUDS3 SUGP1 SUGP2 SUGT1 SUPT16H SUPT5H SUPT6H SURF4 SUZ12 SYF2 SYMPK SYNCRIP TADA3 TAF1 TAF15 TAF2 TAF3 TAF4 TAF6 TAF7 TAF9 TAF9B TAGLN2 TARDBP TASOR TASOR2 TBC1D8 TBL2 TBL3 TCERG1 TCF20 TCF3 TCOF1 TCP1 TDP1 TERF2 TET2 TEX10 TFAP4 TFDP1 TFIP11 TFPT THAP9 THOC2 THOC7 THRAP3 TIMM44 TIMM50 TIPRL TLE1 TLK1 TLK2 TLN1 TMED10 TMED5 TMED9 TMEM33 TMPO TNRC18 TOE1 TONSL TOP1 TOP2A TOP2B TOPBP1 TOR1AIP1 TOX4 TP53BP1 TPR TPX2 TRAP1 TRERF1 TRIM22 TRIM24 TRIM25 TRIM28 TRIM33 TRIM56 TRIP12 TRMT1L TRMT6 TSHZ1 TSHZ3 TSR1 TTC14 TUBA1B TUBB TUFM TXN TXNL1 U2AF2 U2SURP UBA52 UBN1 UBN2 UBTF UHRF1 UHRF2 UIMC1 UNC93B1 UQCRC1 UQCRC2 URB1 USF1 USP10 USP15 USP22 USP34 USP36 USP48 USP7 UTP14A UTP3 UVSSA VCPIP1 VDAC2 VDAC3 VEZF1 VIM VPS72 VRK1 VRK3 WAC WBP11 WBP4 WDHD1 WDR18 WDR3 WDR33 WDR36 WDR43 WDR70 WIZ WRN WRNIP1 WT1 WTAP WWOX XAB2 XPC XRCC1 XRCC5 XRCC6 XRN1 XRN2 YEATS2 YJU2 YLPM1 YTHDC1 YY1 YY1AP1 ZBED4 ZBTB1 ZBTB10 ZBTB11 ZBTB12 ZBTB26 ZBTB33 ZBTB34 ZBTB35 ZBTB37 ZBTB39 ZBTB4 ZBTB40 ZBTB44 ZBTB7A ZBTB9 ZC3H11A ZC3H13 ZC3H14 ZC3H4 ZC3HAV1 ZC3HC1 ZCCHC8 ZEB2 ZFC3H1 ZFPM1 ZFR ZFX ZHX1 ZHX2 ZHX3 ZKSCAN4 ZMYM1 ZMYM2 ZMYM3 ZMYM4 ZMYM5 ZMYM6 ZMYND8 ZNF12 ZNF121 ZNF143 ZNF146 ZNF148 ZNF174 ZNF184 ZNF195 ZNF207 ZNF217 ZNF24 ZNF280C ZNF280D ZNF281 ZNF292 ZNF318 ZNF326 ZNF362 ZNF384 ZNF451 ZNF512 ZNF512B ZNF516 ZNF518A ZNF532 ZNF574 ZNF592 ZNF609 ZNF618 ZNF629 ZNF638 ZNF644 ZNF646 ZNF652 ZNF687 ZNF746 ZNF770 ZNF780A ZNF830 ZNF865 ZNF92 ZRANB2 ZSCAN29 ZZZ3

Column: NIHMS1788564-supplement-Supplementary_Tables_1-8.xlsx-Supp_Table_7-1-Gene_Symbol_without
Genes (1340): ABCC3 ABCD3 ACACA ACACB ACAT1 ACIN1 ACSL4 ACTA1 ACTB ACTR5 ADAR ADNP ADNP2 AFF1 AFF4 AGPS AHCTF1 AHDC1 AHNAK AK2 AKAP1 AKAP8 ALDH18A1 ALKBH5 ALYREF ANAPC4 ANKRD11 ANKRD12 ANLN ANP32E API5 AQR ARGLU1 ARHGAP11A ARID1A ARID1B ARID2 ARID3A ARID3B ARID4A ARID4B ARID5A ARL6IP4 ARNT ASF1A ASF1B ASXL2 ATAD2 ATAD2B ATAD5 ATF1 ATF7 ATF7IP ATM ATN1 ATP13A1 ATP1A1 ATP2A2 ATP5F1A ATP5F1B ATP5MK ATP5PB ATP5PD ATP5PO ATRIP ATRX ATXN7 ATXN7L1 BAG1 BAHCC1 BARD1 BAZ1A BAZ1B BAZ2A BAZ2B BBX BCCIP BCL11A BCL7C BCL9 BCLAF1 BCORL1 BEND3 BICRA BICRAL BLM BMS1 BOD1L1 BOP1 BPTF BRCA1 BRCA2 BRD1 BRD10 BRD2 BRD3 BRD4 BRD7 BRD8 BRD9 BRIP1 BRIX1 BTAF1 BUB3 BUD13 BUD31 C19orf47 C1orf35 CABIN1 CACTIN CALM3 CANX CASD1 CASP8AP2 CASZ1 CBFA2T3 CBFB CBLL1 CBX3 CBX4 CBX5 CBX8 CCAR1 CCAR2 CCDC174 CCDC77 CCNK CCNT1 CCNT2 CCT5 CCT6A CCT8 CD248 CD2BP2 CD96 CDC23 CDC5L CDC73 CDCA2 CDK11B CDK12 CDK13 CDK2AP1 CDK7 CDK8 CDK9 CDKN2AIP CDYL CEBPA CEBPB CEBPG CEBPZ CENPC CENPF CENPT CENPV CEP104 CEP170 CEP43 CEPT1 CFL1 CGNL1 CHAF1A CHAF1B CHAMP1 CHD1 CHD2 CHD3 CHD4 CHD5 CHD6 CHD7 CHD8 CHD9 CHERP CHRAC1 CIC CIMIP2C CIZ1 CLK3 CLTC CMTR1 COIL COPA COPB1 COPG2 CORO1B COXFA4 CPSF2 CPSF3 CPSF6 CPSF7 CREB1 CREBBP CRKL CRNKL1 CSTF2 CSTF2T CSTF3 CTBP1 CTBP2 CTCF CTR9 CUL4B CUX1 CWC15 CWC22 CWC25 CWC27 CWF19L1 CWF19L2 DAXX DAZAP1 DCAF13 DCD DCLRE1A DDX1 DDX10 DDX17 DDX18 DDX20 DDX21 DDX23 DDX24 DDX27 DDX31 DDX39A DDX39B DDX3X DDX3Y DDX41 DDX42 DDX46 DDX49 DDX5 DDX50 DDX52 DDX54 DDX56 DEAF1 DEK DENND3 DGCR8 DHX15 DHX16 DHX37 DHX38 DHX40 DHX8 DHX9 DIAPH3 DIDO1 DIS3 DKC1 DMAP1 DNAH10 DNAJA1 DNAJB1 DNAJC13 DNAJC17 DNAJC8 DNAJC9 DNMT1 DNTTIP2 DOCK2 DOCK8 DOT1L DPF2 DPY30 DROSHA DSN1 DVL1 DVL2 DVL3 DYNLL1 E2F6 EDC4 EEF1A1 EEF1D EEF2 EFCC1 EHMT1 EHMT2 EIF3A EIF4A1 EIF4A3 EIF4B EIF4G1 EIF4H ELAVL1 ELF1 ELF2 ELOA ELOC ELP4 EME1 EMG1 EMSY ENO1 EP300 EP400 EPB41L3 EPC1 EPC2 EPS15L1 ERCC3 ERCC4 ERCC5 ERCC6 ERCC6L2 ERH ESCO2 ESF1 ESRRA ESS2 ESYT1 ESYT2 ETV6 EWSR1 EXOSC10 EXOSC9 EYA3 FAM32A FAM50A FAM76B FANCI FARSB FASN FASTKD2 FBL FBRS FCMR FDX2 FEN1 FIP1L1 FLI1 FLNA FLNC FNBP4 FOSL2 FOXJ3 FOXK1 FOXK2 FOXP1 FRG1 FTSJ3 FUBP1 FUBP3 FUS FXR1 GABPA GAK GAPDH GATAD2A GATAD2B GCN1 GEMIN5 GFI1 GIGYF2 GLYR1 GMEB2 GMPS GNL2 GNL3 GPALPP1 GPATCH1 GPATCH11 GPATCH4 GPATCH8 GPKOW GPS2 GSE1 GTF2A1 GTF2B GTF2E1 GTF2E2 GTF2F1 GTF2F2 GTF2H1 GTF2I GTF2IRD1 GTF3C1 GTF3C2 GTF3C3 GTF3C4 GTF3C5 GTPBP4 GTSE1 GYS1 H1-2 H1-4 H1-5 H2AC20 H2AZ2 H2BC18 H2BC21 H3-3A H4C1 HACD3 HASPIN HAT1 HCFC1 HCFC2 HCLS1 HDAC1 HDAC2 HDAC5 HDAC9 HDGFL2 HDLBP HEATR1 HELLS HEXIM1 HHIP HIC1 HIRA HIRIP3 HIVEP1 HLTF HMG20A HMG20B HMGA1 HMGB1 HMGB2 HMGXB4 HMX3 HNRNPA0 HNRNPA1 HNRNPA2B1 HNRNPA3 HNRNPAB HNRNPC HNRNPD HNRNPDL HNRNPF HNRNPH1 HNRNPH2 HNRNPK HNRNPL HNRNPLL HNRNPM HNRNPR HNRNPU HNRNPUL1 HOMEZ HOXA10 HOXA13 HP1BP3 HSP90AB1 HSP90B1 HSPA8 HSPA9 HSPD1 HSPH1 HTATSF1 HUWE1 IARS2 IBA57 ICE1 ICE2 IDH2 IFI16 IGF2BP3 IK IKZF1 IKZF4 IKZF5 ILF3 ILKAP INCENP ING3 INO80 INO80D INTS1 INTS10 INTS12 INTS13 INTS15 INTS3 INTS4 INTS9 IPO7 IPO8 IRF2BP1 IRF2BP2 IRF2BPL ISY1-RAB43 ITGAL ITGB2 IWS1 JADE3 JMJD1C JUNB JUND JUP KANSL1 KANSL3 KAT7 KAT8 KDM1A KDM1B KDM2A KDM2B KDM3A KDM3B KDM4B KDM5A KDM6A KDM6B KEAP1 KHDRBS1 KHSRP KIAA1143 KIAA1958 KIF18A KIF18B KIF20B KIF22 KIF23 KIF2C KIF4A KIFC1 KMT2A KMT2B KMT2C KMT2D KMT5B KNL1 KNOP1 KRI1 KRT1 KRT10 KRT14 KRT2 KRT5 KRT9 L3MBTL3 LARP1 LARP7 LAS1L LBR LCOR LCORL LCP1 LEMD3 LENG8 LEO1 LGALS1 LIG3 LIN54 LIN9 LMNA LMNB1 LONP1 LRATD1 LRIF1 LRPPRC LUC7L2 LUC7L3 LYPLA2 MACF1 MACROH2A1 MAD1L1 MAD2L2 MAFG MAK16 MAML1 MAP3K14 MAP4 MAP7D3 MARF1 MATR3 MAX MBD1 MBD2 MBD3 MBD4 MBIP MBNL1 MBTD1 MCCC1 MCCC2 MCM10 MCM2 MCM3 MCM3AP MCM4 MCM5 MCM6 MCM7 MCRS1 MDC1 MDN1 MECP2 MED1 MED12 MED13L MED14 MED15 MED23 MED24 MED26 MED27 MED8 MEF2A MEF2C MEF2D MEPCE METTL3 MFAP1 MGA MIA3 MIDEAS MIS18BP1 MKI67 MLH1 MLLT1 MLLT10 MLLT6 MMS22L MNAT1 MNT MOB3A MORC2 MORC3 MPG MPHOSPH8 MPND MRE11 MRTFB MSANTD2 MSH2 MSH3 MSH6 MSL1 MSL2 MTA1 MTA2 MTCH2 MTREX MUC19 MYB MYBBP1A MYBL2 MYH9 MYO1G MYSM1 NAB1 NABP2 NACC1 NASP NAT10 NBN NBPF10 NCAPD3 NCAPH NCBP1 NCBP2 NCBP3 NCOA1 NCOA2 NCOA3 NCOA5 NCOA6 NCOR1 NCOR2 NELFA NELFB NELFCD NELFE NELL2 NFATC1 NFIC NFIL3 NFIX NFRKB NGDN NIFK NIPBL NKRF NOC3L NOL10 NOL11 NOL6 NOL8 NOLC1 NONO NOP14 NOP2 NOP56 NOP58 NPAT NPM1 NPM3 NR2C1 NR2C2 NRIP1 NSD1 NSD2 NSD3 NSRP1 NUCKS1 NUCLEOLIN NUDT16L1 NUDT21 NUMA1 NUP107 NUP133 NUP153 NUP155 NUP160 NUP205 NUP214 NUP50 NUP62 NUP88 NUP93 NUP98 NVL NXF1 OGT ONECUT2 ORC1 ORC2 ORC3 OXNAD1 PABPN1 PAF1 PALB2 PAPOLA PAPOLG PARN PARP1 PATZ1 PAXBP1 PAXIP1 PBRM1 PBX2 PBX3 PBXIP1 PC PCBP1 PCBP2 PCCA PCCB PCF11 PCIF1 PCM1 PCMT1 PCNP PDCD11 PDCD4 PDLIM1 PDS5A PDS5B PELP1 PES1 PET117 PFAS PHAX PHB1 PHC2 PHC3 PHF10 PHF12 PHF14 PHF2 PHF20L1 PHF21A PHF23 PHF3 PHF6 PHF8 PHIP PHRF1 PIAS1 PIAS2 PIAS3 PIAS4 PINX1 PKM PLEC PLRG1 PML PMS1 PMS2 PNISR PNKP PNN POGK POGZ POLA1 POLA2 POLD1 POLD3 POLDIP3 POLE POLH POLK POLR1E POLR2A POLR3C POLRMT POM121C POP1 POU2F1 PPA2 PPHLN1 PPIL2 PPIL4 PPP1CA PPP1R10 PPP1R8 PPP2R2A PPP4R3A PPP4R3B PPWD1 PQBP1 PRCC PRDM15 PRDM2 PRDX3 PRIM2 PRKDC PRP4K PRPF18 PRPF19 PRPF3 PRPF31 PRPF4 PRPF40A PRPF6 PRPF8 PRR12 PRRC2A PRRC2C PRSS1 PRSS3 PSIP1 PSMB3 PSMD8 PSME3 PSME3IP1 PSPC1 PTBP1 PTPN22 PUF60 PUS1 PWP2 QSER1 RAC2 RACK1 RAD21 RAD50 RAD51AP1 RAD54L2 RAI1 RALY RAN RANBP2 RANBP3 RANBP9 RANGAP1 RAVER1 RB1 RBBP4 RBBP6 RBBP7 RBM10 RBM12 RBM14 RBM15 RBM15B RBM17 RBM19 RBM22 RBM25 RBM26 RBM27 RBM28 RBM33 RBM39 RBM4 RBM41 RBM5 RBM6 RBM7 RBMX RCC1 RCC2 RCOR1 RCOR2 RCOR3 RECQL5 RESF1 REV1 REV3L REXO1 RFC1 RFC4 RFX1 RFX5 RFXAP RIF1 RING1 RLF RMI1 RNASEH2A RNF169 RNF2 RNF20 RNF213 RNF40 RNGTT RNPS1 RPA1 RPL10 RPL11 RPL13 RPL14 RPL15 RPL17 RPL18A RPL21 RPL22 RPL23 RPL24 RPL27A RPL29 RPL3 RPL34 RPL38 RPL4 RPL6 RPL7A RPL8 RPL9 RPN1 RPN2 RPRD2 RPS11 RPS12 RPS14 RPS15A RPS16 RPS2 RPS20 RPS23 RPS26 RPS27L RPS28 RPS3 RPS3A RPS4X RPS6 RPS8 RPS9 RREB1 RRP15 RRP1B RSBN1 RSBN1L RSF1 RSL1D1 RSRC1 RSRC2 RTCB RTF1 RTN4 RUNX1 RUNX2 RUVBL1 RUVBL2 SAFB SAFB2 SAMD1 SAMHD1 SAP130 SAP30BP SARNP SART1 SART3 SATB1 SATB2 SBNO1 SCAF1 SCAF11 SCAF4 SCAF8 SCML2 SDAD1 SDHA SDHB SEC61B SENP6 SENP7 SERBP1 SET SETD1A SETD1B SETD2 SETDB2 SETX SF1 SF3A1 SF3A3 SF3B1 SF3B2 SF3B3 SF3B4 SF3B6 SFMBT2 SFPQ SFSWAP SGO2 SIN3A SIN3B SKI SKIL SLC25A3 SLC25A5 SLC25A6 SLC4A1AP SLC75A1 SLF2 SLTM SLU7 SLX4 SLX4IP SLX9 SMARCA2 SMARCA4 SMARCA5 SMARCAD1 SMARCAL1 SMARCB1 SMARCC1 SMARCC2 SMARCD2 SMARCE1 SMC1A SMC2 SMC3 SMC4 SMCHD1 SMNDC1 SNRNP200 SNRNP40 SNRNP70 SNRPA1 SNRPC SNRPD3 SNRPE SNU13 SNW1 SON SP1 SP100 SP2 SPCS2 SPDL1 SPEN SPI1 SPTY2D1 SQOR SRBD1 SRCAP SREK1 SRFBP1 SRP14 SRP68 SRP9 SRPRA SRRM1 SRRM2 SRRT SRSF10 SRSF11 SRSF3 SRSF5 SRSF6 SRSF7 SRSF9 SSB SSR4 SSRP1 STAG1 STAG2 STAT3 STAU2 STEEP1 STK38 STT3A STT3B SUB1 SUCLG1 SUDS3 SUGP1 SUGP2 SUGT1 SUPT16H SUPT20H SUPT5H SUPT6H SURF4 SUZ12 SYF2 SYMPK SYNCRIP TADA3 TAF1 TAF15 TAF2 TAF3 TAF4 TAF6 TAF7 TAF9 TAF9B TAGLN2 TARDBP TASOR TASOR2 TBC1D8 TBL2 TBL3 TCERG1 TCF20 TCF3 TCOF1 TCP1 TDP1 TERF2 TET2 TEX10 TFAP4 TFDP1 TFIP11 TFPT THAP9 THOC2 THOC7 THRAP3 TIMM44 TIMM50 TIPRL TLE1 TLK1 TLK2 TLN1 TMED10 TMED5 TMED9 TMEM33 TMPO TNRC18 TOE1 TONSL TOP1 TOP2A TOP2B TOPBP1 TOR1AIP1 TOX4 TP53BP1 TPR TPX2 TRAP1 TRERF1 TRIM22 TRIM24 TRIM25 TRIM28 TRIM33 TRIM56 TRIP12 TRIR TRMT1L TRMT6 TSHZ1 TSHZ3 TSR1 TTC14 TUBA1B TUBB TUFM TXN TXNL1 U2AF1 U2AF2 U2SURP UBA52 UBN1 UBN2 UBTF UHRF1 UHRF2 UIMC1 UNC93B1 UQCRC1 UQCRC2 URB1 USF1 USP10 USP15 USP22 USP34 USP36 USP48 USP7 UTP14A UTP3 UVSSA VARS1 VCPIP1 VDAC2 VDAC3 VEZF1 VIM VIRMA VPS72 VRK1 VRK3 WAC WAPL WBP11 WBP4 WDHD1 WDR18 WDR3 WDR33 WDR36 WDR43 WDR70 WIZ WRN WRNIP1 WT1 WTAP WWOX XAB2 XPC XRCC1 XRCC5 XRCC6 XRN1 XRN2 YEATS2 YJU2 YLPM1 YTHDC1 YY1 YY1AP1 ZBED4 ZBTB1 ZBTB10 ZBTB11 ZBTB12 ZBTB14 ZBTB21 ZBTB26 ZBTB33 ZBTB34 ZBTB35 ZBTB37 ZBTB39 ZBTB4 ZBTB40 ZBTB44 ZBTB7A ZBTB9 ZC3H11A ZC3H13 ZC3H14 ZC3H4 ZC3HAV1 ZC3HC1 ZCCHC8 ZEB2 ZFC3H1 ZFPM1 ZFR ZFX ZHX1 ZHX2 ZHX3 ZKSCAN4 ZMYM1 ZMYM2 ZMYM3 ZMYM4 ZMYM5 ZMYM6 ZMYND8 ZNF106 ZNF12 ZNF121 ZNF143 ZNF146 ZNF148 ZNF174 ZNF184 ZNF195 ZNF207 ZNF217 ZNF24 ZNF280C ZNF280D ZNF281 ZNF292 ZNF318 ZNF326 ZNF362 ZNF384 ZNF451 ZNF512 ZNF512B ZNF516 ZNF518A ZNF532 ZNF574 ZNF592 ZNF609 ZNF618 ZNF629 ZNF638 ZNF644 ZNF646 ZNF652 ZNF687 ZNF746 ZNF770 ZNF780A ZNF830 ZNF865 ZNF92 ZRANB2 ZSCAN26 ZSCAN29 ZZZ3
